Paper: PMC3664469
Source: Rummagene, which extracts columns of genes from supplementary tables. Genes are given as human symbols even where the study used another organism, and not in the table's order.

Column: CG-14-195.pdf-1-Gene
Genes (7): MT-CYB, MT-ND4, MT-ND5, MT-ND1, MT-ND3, MT-ATP6, TNFSF10
